Paper: PMC6415688
Gene lists read by software from the paper's tables and supplementary files (Rummagene). Names were converted to human gene symbols, whatever the organism studied; row order is not kept.

Column: NIHMS1519714-supplement-2.xlsx-Table_S4-Unnamed_2
Caption: 24% and in older participants, shift workers, and those with shorter self-reported sleep duration (**Supplementary Table 1**)
Genes (10): GBP1 MEIS1 TGFBI CACNA1C WDR27 TMEM132E SLC2A13 SCFD2 ADORA2A CYLC1

Column: NIHMS1519714-supplement-2.xlsx-Table_S10-Unnamed_5
Caption: 24% and in older participants, shift workers, and those with shorter self-reported sleep duration (**Supplementary Table 1**)
Genes (15): NAV1 PML SLC68A1 TDRKH VRK2 MEIS1 MFSD6 RBM6 IPO9 MSRA NADK SLC39A13 UQCC5 PHF2 MDGA1

Column: NIHMS1519714-supplement-2.xlsx-Table_S11-Unnamed_10
Caption: 24% and in older participants, shift workers, and those with shorter self-reported sleep duration (**Supplementary Table 1**)
Genes (9): HDAC9 TRPC7 IPO9 PML CPD PBRM1 GPER1 OAZ3 PAM

Column: NIHMS1519714-supplement-2.xlsx-Table_S16-Unnamed_4
Caption: 24% and in older participants, shift workers, and those with shorter self-reported sleep duration (**Supplementary Table 1**)
Genes (18): MST1R WDR6 OAZ3 ZNG1B MAP2K5 PPIP5K2 INKA1 RNPEP NADK DCAKD ZNF527 NMT1 RBM6 GPX1 GPR146 UBA7 RNF123 TMEM52
